Paper: PMC12423559
Source: Rummagene, which extracts columns of genes from supplementary tables. Genes are given as human symbols even where the study used another organism, and not in the table's order.

Column: fbioe-13-1560025.nxml-TABLE_11-Protein
Genes (5): MMP14, MMP9, MMP13, MMP3, MMP1
